Paper: PMC12480577 (part 6 of 7)
Gene lists read by software from the paper's tables and supplementary files (Rummagene). Names were converted to human gene symbols, whatever the organism studied; row order is not kept.

Column: 41598_2025_18678_MOESM6_ESM.xlsx-Main-_3C_topGO_DEGs-Unnamed_5
Genes (79): ACTA2, ADM, TYMP, RNF213, FGF1, EPHB3, THY1, PRDM1, GREM1, LARGE1, LEPR, MFGE8, SMAD7, PDGFRA, YAP1, PKD1, TBX5, DLL4, HOXB3, AHR, SGCD, PTK2B, VSTM4, NR4A1, PLPP3, EDNRA, NFATC4, RBPJ, OSR1, AQP1, PTK7, CCN3, VEGFB, CD34, TGFBR3, PDGFRB, PRRX1, CYP1B1, LRP1, ECM1, SEMA5A, EPAS1, SPRED1, BMPER, CUL7, DYNC2H1, PLCD3, BMPR1A, UNC5B, LOXL1, NOTCH3, ROBO2, LIPA, HAND2, BCAS3, COL15A1, ANTXR1, SCG2, APOD, GLUL, COL8A2, GLI3, CSPG4, DDIT3, MYH9, SIX1, SLC2A10, MMP19, PRKD1, LAMA1, ADM2, TBX2, HEY1, RECK, TNFSF12, ADGRA2, GAA, VEGFA, SLC31A1

Column: 41598_2025_18678_MOESM6_ESM.xlsx-Main-_3C_topGO_DEGs-Unnamed_6
Genes (93): CDH2, PDGFB, SMO, NRCAM, MMRN2, ANGPTL4, EPHA2, COL4A1, NR2F2, CNTRL, S1PR1, BAK1, FOXC2, HPSE, COMP, ITGA5, JAG1, FLT1, FZD4, CHD7, PTPRJ, TIE1, GATA2, TGFBI, NOTCH1, BMP4, ROBO4, RAPGEF2, EFNA1, RSPO3, FOXF1, COL1A1, CLEC14A, ALDH1A2, LUZP1, TEK, EGFL7, SOX17, FLT4, EPHB4, RHOB, E2F8, ITGB3, COL4A2, ADAMTS6, ZFPM2, CEMIP2, SERPINE1, FZD8, SMAD6, SPHK1, PRICKLE1, ECSCR, THSD7A, EPHB2, ADTRP, NRARP, ESM1, PDGFA, JMJD6, ID1, MCAM, CXCL8, E2F7, ZC3H12A, CCDC134, SHB, ITGAV, GATA6, ADGRG1, LYL1, RHOJ, RASIP1, HSPG2, TSPAN12, COL8A1, HAS2, SOX4, GPR4, PTGS2, TGFB2, PAXIP1, CCN2, CCL2, SAT1, ENG, HMOX1, PTPRB, EDN1, SRPX2, TAL1, COL5A1, CDH5

Column: 41598_2025_18678_MOESM6_ESM.xlsx-Main-_3C_topGO_DEGs-Unnamed_10
Genes (30): GPSM2, SNX33, EPS8, KLHDC8B, LIPA, CUL7, NEK9, MAP9, CDC14B, CLTCL1, ATM, INO80, IQGAP1, EDNRA, DYNC1H1, PRKCA, GEM, KIFC2, TUBGCP6, SPRY1, PBX1, RAD50, SPTBN1, NOP53, SETDB2, BCL2, TAOK3, CCDC57, XPC, NUMA1

Column: 41598_2025_18678_MOESM6_ESM.xlsx-Main-_3C_topGO_DEGs-Unnamed_11
Genes (157): MDC1, CCNB2, CENPI, PLK2, AURKA, CCNE1, CEP55, TUBB6, CDCA8, SPDL1, BLM, FOXM1, GINS3, ZNRD2, KNSTRN, NEK6, STIL, NUF2, CDC6, TOPBP1, CDC45, INCENP, CENPH, CDC25C, CDK1, NEK2, SAPCD2, KIF22, CDCA5, KNL1, TUBD1, CHEK1, BRCA1, KIF11, KIF14, AURKB, UBE2C, PLK1, DTL, VRK1, ORC1, CENPF, ANLN, TTK, TUBG1, CDT1, CENPW, TUBB2B, SKA3, HASPIN, STMN1, MCM2, EME1, TUBA1C, RAD51, CKS2, MAD2L1, NFIB, CDK2, BIRC5, TIPIN, DLGAP5, NCAPH, FAM110A, SPC24, BRCA2, NCAPG2, CDC20, CENPE, PRICKLE1, SPICE1, ESPL1, LIG1, NCAPD2, ECT2, CDC25A, TK1, TUBB2A, GINS1, CENPA, RHOB, PBK, EZH2, BUB1B, TACC3, TRIP13, DYNLT1, EXOC6, KIF2C, GTSE1, CENPK, TUBB4B, BCCIP, FANCD2, KIF23, NCAPG, IER3, NOLC1, NDC80, CCNF, MYBL2, KIF20A, DONSON, CKAP2, CCNJ, RACGAP1, CCNB1, KIF18B, RFWD3, UBE2S, DBF4, CCNE2, SMC2, ZWILCH, SPAG5, UHRF1, CLSPN, CASP2, TUBA1A, PCNA, MCM4, KIF4A, CCNA2, MCM3, TPX2, KIF15, KIFC1, CCND2, KNTC1, TUBB3, PSRC1, HSPA8, SKA2, NCAPD3, PINX1, PKMYT1, CCNJL, BUB1, TUBA1B, WDR62, KIF18A, PRC1, CDKN3, E2F7, DNA2, MELK, SMC4, TUBB, SKA1, FIRRM, E2F8, WDHD1, NUSAP1, CKS1B, ZWINT, MASTL, CDC7

Column: 41598_2025_18678_MOESM6_ESM.xlsx-Main-_3C_topGO_DEGs-Unnamed_12
Genes (34): NEK11, TUBGCP6, INO80, NOP53, EDNRA, TAF10, SPRY1, FBXL15, CCND1, NEK9, ATM, TUBE1, RMDN1, KIF3B, GEM, MUC1, CUL7, GPSM2, TBCD, EPS8, CHMP3, KIFC2, MAP9, CTDNEP1, CCNG1, XPC, PBX1, SETDB2, LIPA, EXOC4, SNX33, LPIN1, CDC14B, CLTCL1

Column: 41598_2025_18678_MOESM6_ESM.xlsx-Main-_3C_topGO_DEGs-Unnamed_13
Genes (146): KIF22, CENPA, DLGAP5, ORC1, UBE2C, CDKN3, INCENP, LIG1, MDC1, CDC25C, ECT2, CCNJL, TRIP13, CENPF, MCM4, WDR62, CDC20, NCAPG2, CDC7, FANCD2, TPX2, FIRRM, SMC2, CDC6, CCNJ, AKAP8, CDC45, CENPW, AURKB, STMN1, DNA2, UIMC1, NUSAP1, BUB1, DONSON, BUB1B, KIF2C, UHRF1, CKS2, EME1, UBE2S, CENPI, CENPE, MAD2L1, SPC24, NCAPD3, KIF15, EXOC6, PLK2, TK1, BLM, KIFC1, BRCA2, KIF18A, KNL1, ZWILCH, MCM2, CENPH, SMC4, BCCIP, DBF4, TUBD1, KIF23, PSRC1, CDC25A, EXOC2, CDK2, FOXM1, SKA3, CCNE2, KIF4A, BIRC5, MSH2, SKA1, STIL, DYNLT1, CKS1B, MCM3, ANLN, CENPK, CCNB2, PKMYT1, CDK1, TTK, GINS3, IER3, GTSE1, NCAPH, KIF11, MYBL2, IQGAP3, KIF20A, RACGAP1, VRK1, TOPBP1, CDCA5, CLSPN, CASP2, KIF18B, NFIB, DTL, ESPL1, E2F7, NUF2, CEP55, RAD51, SUN2, KNTC1, NEK2, KNSTRN, ZWINT, MELK, HSPA8, E2F8, MASTL, SAPCD2, CCNF, NCAPG, ZNRD2, PLK1, NCAPD2, PRICKLE1, BRCA1, KIF14, BCAT1, NDC80, PINX1, PCNA, GINS1, SPAG5, EZH2, CCNE1, AURKA, PRC1, TACC3, SPDL1, RHOB, CDCA8, CDT1, ZNF207, WDHD1, CCNB1, CKAP2, NOLC1, PBK, CCNA2

Column: 41598_2025_18678_MOESM6_ESM.xlsx-Main-_4A-Unnamed_0
Genes (768): FGF2, SPRY2, EPGN, LIF, CLIC4, IHH, SCN11A, HYAL1, WNT4, FOXO4, JAG1, WDR83, ENPP1, AIMP1, ITGA2B, ACVRL1, NTRK1, NCOA6, THSD7A, FLT4, SOX4, ALOX5, RSPO3, HES1, HAS2, MMP9, HHEX, NAGLU, GGNBP2, PRKX, YWHAZ, TNFRSF1A, CCDC134, PPARG, THY1, MMRN1, ITGA5, PDGFB, PGK1, FMNL3, GATA6, IL12B, BMP7, SGCD, SP1, GPLD1, WASF2, FAM3D, GNA13, CDX4, CTNND1, HAND2, EFEMP2, LEPR, LEP, ANTXR1, EPN1, PRKD1, HIF1A, PDCL3, SAT1, THBS4, CAV1, SMAD6, ROCK2, CREB3L1, FYN, MYH10, RAPGEF1, TBXT, TJP1, PLAU, PIK3CB, FN1, GPR15, RAMP1, PML, PTN, LRP2, GLMN, YAP1, PDPK1, WNK1, F3, DYNC2H1, IL10, ACKR3, PXDN, SEMA4A, ITGB1BP1, MEF2C, ANPEP, GAA, SULF1, FZD5, EDNRA, KLF2, VHL, BRCA1, KLF5, FUZ, MAP3K3, SOCS3, DDAH1, SHH, LYL1, TAFA5, VAV2, JUNB, ANGPT1, CFH, ADIPOR2, RASA1, LAMA4, EFNA1, BMP4, MTDH, SARS1, FGF8, GPR4, ZFPM2, APLNR, VEGFA, EPHA1, LARGE1, MAP2K5, STAT1, CCN1, VAV3, COL8A2, PANK2, SMAD5, ADAM12, CDH5, RRAS, CLDN5, GJC1, PIK3CD, WNT7A, NUS1, TBXA2R, DCTN5, NFE2L2, DCN, STAT3, CELA1, SMO, TAL1, COL4A2, PIK3CA, RAPGEF2, LOXL2, SPINT1, MEIS3, CCL24, THBS1, DDIT3, PIK3C2A, GJA1, CX3CL1, AMOTL2, OTULIN, TMEM100, APOE, EPHA2, SEC24B, NEDD4, ADGRB1, SPRED1, SYDE1, GPER1, PARVA, COL4A3, ACTG1, GJA4, ZBTB14, EGR3, MYDGF, PDGFRB, ERAP1, CRHR2, CSPG4, GLI3, MYH9, ISL1, EREG, VSTM4, OR10J5, MINAR2, HIF3A, FGFBP1, CLEC14A, TBX20, MEGF8, FGFR1, AKT1, NRAS, ZMIZ1, PIK3R3, SLC2A10, CD93, PSEN1, FUT1, HSPG2, PLG, ELK3, ITGA7, PTK2, TNFSF12, CDH13, SMOC2, STIM1, ADAM15, NDP, EMILIN2, IL1B, LUZP1, CEACAM1, ADGRF5, VANGL2, CYP1B1, EPHB4, SIX1, HHIPL1, CYSLTR2, ANGPT4, NDST1, EDN2, WARS2, ADGRG6, COL4A1, LRP1, PTGS2, GADD45A, KAT6A, NODAL, GATAD2A, APOLD1, APLN, HOXA13, PKNOX1, RAP1A, AHR, VEGFC, ARID2, JAK1, ITGAV, KIF7, BTG1, TGFB2, MAPK7, PDCD10, PAXIP1, DLL4, PTGIS, LEF1, VEZF1, S100A1, HSPB6, VEGFD, ANGPTL3, HS6ST1, ACVR2B, C1GALT1, ITGAX, FOXH1, RNH1, TGM2, E2F8, ROBO2, AKT3, ANGPTL4, NPR3, IL18, ATP7A, RAPGEF3, TCF21, SH2B3, TEAD2, ENPEP, VASH2, GPX1, TBX1, CNTRL, PACSIN2, DLX3, PTEN, ADTRP, FLT1, EFNB2, CHM, NRXN1, ROCK1, KLF4, LRP5, PXN, APOB, ACE, SERPINF1, EDN1, CPLANE1, BECN1, CXCR2, SNX17, SYNJ2BP, TGFBR2, CAMP, YJEFN3, ANGPT2, FOXS1, GATA2, MESP1, IL1A, MYOCD, CX3CR1, TNFAIP2, STAB1, JMJD8, CDC42, BMPR1A, MYO18B, JUP, NAXE, SOX18, HEY1, COL1A1, SLC31A1, RASIP1, PRKCB, MMP2, FGFR2, SRPK2, RAMP2, GATA4, DNM2, CCL11, BSG, ENG, ROBO1, FLVCR2, APELA, NFATC3, PIK3R2, ADAMTS6, BCAM, IFNG, TNF, SHB, HMOX1, CDX2, GUSB, PDGFRA, MMP19, NOG, PRCP, ACTA2, ANG, STRA6, PRRX1, ADD1, TGFBR1, SETD2, CALCRL, CCR2, ARHGAP22, MDK, CD160, TMEM215, DYSF, ANXA3, MAPK1, DHCR7, ADGRB3, NDNF, IL6R, ADM2, ETV2, HOXB3, MAP2K1, NF1, PAK4, RECK, SP100, MDM2, NPPC, PCSK5, NTRK2, COL5A1, ESM1, PROP1, HMGA2, CYSLTR1, IGF2, SYK, CFLAR, ADM, LEMD3, CXCR3, HAND1, APOH, GPC3, EFNA3, ABL1, NPR2, GHRL, FLVCR1, CCN6, TBX2, GTF2I, LLGL2, ACVR1, UTS2R, CARD10, CEMIP2, SOX17, ADAM8, UTS2, IGFBP7, BMPR2, MRTFB, C3AR1, QKI, BAK1, FBXW8, C5AR1, SPHK2, FASLG, SCG2, GBX2, HOXA7, FBXW7, CLIC3, NOTCH2, STARD13, SUFU, RIN2, ECM1, CRKL, JAM3, EMCN, EPO, RGCC, ATF2, JUN, HEY2, S1PR1, SOS1, MCAM, MMRN2, CCN3, LGALS3, LAMA1, SEMA5A, ZFP36L1, HSPB1, HPSE, AGO2, EGFL8, CHRD, CITED2, THBS2, PROKR1, NR2E1, TGFB1, NINJ1, EYA1, TGFBI, CNMD, HMGB1, TGFA, LDLR, JMJD6, PRKCA, RHOB, VASH1, HK2, TNFSF4, SASH1, ANXA1, BMPER, EMILIN1, RUNX1, E2F2, MECP2, ADGRG1, MFGE8, ANKRD17, ARID1A, NPRL3, EGR1, GDF2, LIPA, PTK7, MEIS1, SIRT1, B4GALT1, CRIPTO, ASB4, PTGER4, CDH2, NOTCH3, AGGF1, ATP5F1B, LTBP1, GLA, MYO1E, DAB2IP, TCF7L2, ABCC9, RBM15, HHIP, TFAP2B, TNMD, HEG1, HBEGF, RHOA, SEMA3C, NPPB, NOS3, MMP14, EPHB1, AQP1, ISM1, CXCL17, SLC1A1, PECAM1, RELA, LOX, EGR2, ZC3H12A, FLNA, EGFL7, PRRX2, MAPK14, NSDHL, PTK2B, AGO1, SRF, NOTCH1, CHI3L1, TEK, COL18A1, ITGB3, PKD2, TCN1, TREX1, CXCR4, TLR3, HIPK2, NRCAM, ABCG2, HSPA12B, NOTCH4, HOXA3, CCL5, HGS, PITX2, PPP1R15A, EGF, OSR1, CXCL10, MED1, SPARC, FGF10, IL17F, POFUT1, SMARCA4, ALDH1A2, PLK2, PROK2, MIA3, PKM, FOXM1, CFC1, RTL1, SLC12A2, DAG1, CHD7, FGF1, TAB1, EPHB3, PF4, ADGRF4, SERPINE1, SPHK1, KCTD10, OVOL2, CASP8, GREM1, PAX6, RNF213, STK4, WT1, CITED1, FOXC1, NFATC4, CIB1, FOXF1, SHC1, BCAS3, IL12A, PRICKLE1, TCF4, PTPRJ, EMC10, NOX1, FGF6, TBX3, C3, BRPF1, NRXN3, MIB1, PPP1R16B, AMOTL1, ANXA2, EIF2AK3, TSPAN12, HDAC7, ETS1, NR4A1, TNFRSF12A, SMAD7, PDCD6, NKX3-1, TIE1, PTPRM, ITGB8, SFRP2, COMT, FGF9, OPTC, AP2B1, ECSCR, JCAD, FKBP10, WNT7B, HPGD, CUL7, PKD1, CD34, NGFR, RTN4, ROBO4, TBX4, LRG1, PTPRB, PTPN6, TMED2, PROK1, PLPP3, PDE3B, ABCC8, PDGFA, WNT5A, EPHB2, PLCD1, PLCG1, CCR3, TERT, PLCD3, VEGFB, SRPX2, CD47, NUCLEOLIN, AMOT, CYBB, ITGB2, RHOJ, NFE2, MAP3K7, PROX1, VPS4B, UBP1, GHSR, E2F7, HRG, SERPINB7, HECTD1, AGTR1, ITGB1, ADRB2, PNPLA6, AGT, FKBPL, CCM2, FOXC2, NRP2, SERPINF2, TGFBR3, HOXA5, FOXJ2, PIK3CG, DLL1, ANGPTL6, GJA5, GLUL, CTNNB1, PDGFD, ID1, ADAMTS1, MICALL1, PBRM1, WNT2, COL3A1, EHD4, FZD4, CCN2, NAA15, WARS1, TNNI3, DSG2, NKX2-5, EPAS1, MEOX2, ATP2B4, RBPJ, ADGRA2, CMA1, KRIT1, SEMA6A, TIPARP, TMEM201, ESX1, PDE2A, HOXB13, SGPL1, CCL2, PRDM1, EPN2, WNT11, CD36, ADGRB2, PCDHA9, NR2F2, SEMA3E, MMP21, SIRT6, GRN, FZD8, HDAC9, FOXN1, KCNJ8, BAX, NRP1, FOXO1, XBP1, COL8A1, UNC5B, PLXND1, CXCL12, ADRA2B, PIK3R6, HGF, SLIT2, RXRA, TNN, EGLN1, RORA, FGF18, FBLN5, PPP3R1, NRARP, DICER1, SLC39A12, HDAC5, FOSL1, PRKD2, COMP

Column: 41598_2025_18678_MOESM6_ESM.xlsx-Main-_4A-Unnamed_1
Genes (17): EPOR, CD40, GAB1, TSPAN18, HOXA1, EMP2, FAP, MYLK, SMAD1, KDR, COL1A2, ADAMTS9, ARHGAP24, CCBE1, MINAR1, SPI1, PGF

Column: 41598_2025_18678_MOESM6_ESM.xlsx-Main-_4A-Unnamed_2
Genes (231): ZNF736, LDB2, GPR173, TMEM37, KIRREL3, GARIN1A, MYOZ3, SPATA31H1, ELMO3, AGAP4, FBN2, ANKRD36B, PSD4, ADAM19, ABCC5, GRK5, TUFT1, LRRC34, EBLN2, VGLL4, QRICH2, COLEC12, MAF, DNAH17, AOC2, FAM78A, TSSK4, TXNRD1, ZNF75D, ABCG1, RFFL, ITGA9, MAPK8IP3, BCL6B, ITPRID2, NRIP2, KCNMB4, FOXD2, CLCF1, PERM1, SPACDR, FSD2, RASGRP3, STAC3, SCARB1, CELSR2, DZIP1L, BMF, LXN, BMP2, TRPA1, DNAJC22, CEACAM21, THBD, ZGLP1, KCNMB3, ZNF431, ZHX1-C8orf76, AS3MT, C3orf70, LONRF3, GDPD3, PCDH19, RFX2, SYTL3, PODN, L3MBTL1, LENG8, NNMT, RHPN1, CASP4, TMEM200B, PTPRN2, MYO5C, NEXN, GOLGA8H, PAX9, MPP3, PLCB4, INKA2, GNG12, CHRNE, OXTR, GIGYF1, SLC7A7, IHO1, BAHCC1, NPIPB4, NPIPB13, ACP5, ANKRD33, GLI2, MLANA, AGAP6, ATG16L2, WFS1, NEK10, SNX22, CLDN11, FRAT1, ARRDC2, RASSF2, IGSF3, LMO2, AGAP2, INCA1, HCN3, NPIPB11, ANKRD36C, JPH1, AFAP1L1, MAOA, CCL23, PRR22, UCP2, BRICD5, DCLK2, ARHGAP28, MEI1, FGFR4, SPTA1, CRACR2B, DND1, GPC5, CHRNA10, PIF1, AMDHD2, MITF, NFKBID, RBP5, CETP, C11orf87, PRKCE, ARHGAP33, HID1, TRPV1, RALGAPA2, GOLGA8B, ZNF519, CLCA2, MYLIP, GPR162, FHOD3, ZYX, RYR3, AKR1C1, LHX6, RALGDS, C6orf141, NOSTRIN, GSTT2, GABBR1, TBX18, LCAT, CHRNA1, LAT, RBM47, AGAP9, SCAMP5, RSRP1, SOCS1, USP31, SPTB, ARSI, CES1, GVQW3, TLE6, IL33, GSDMB, NEURL1B, MXD1, TIFA, RPP25, CD163, CSMD2, PRRT2, SH3TC2, SLC26A6, KCNF1, CRLF1, PLXNC1, CXCL16, EPHX4, GABRE, CREB5, ALPL, NUTM2G, LMTK3, ANKRD10, MT1M, MGST2, GABBR2, DGKI, WDR27, PRR15, CXCL5, AKR1C2, MYO5B, ARL11, ZNF300, ANKRD36, CNN2, NPIPB5, CCN5, ISLR, HOXA4, SCN3B, PIK3C2B, MYO7B, FBXO43, LY6K, TMEM38A, PRR5L, NYAP1, EIF2B2, CTRL, NPIPB3, UCN2, FGF13, TM4SF18, C15orf62, FCRLB, CHRM2, TTC7A, GLIPR2, SPDYE1, TCIM, GPAT3, CADM1, ZXDB, CFAP44

Column: 41598_2025_18678_MOESM6_ESM.xlsx-Main-_4A-Unnamed_9
Genes (755): FLNA, CITED2, EMC10, CTNNB1, PITX2, MAP3K3, MMRN2, EMILIN1, ABCC9, JMJD6, PLG, CDX4, HOXA3, ABCG2, ECM1, LAMA1, PDGFB, UTS2, FOXF1, CXCR3, CDH5, RHOA, CFLAR, PARVA, EIF2AK3, PKNOX1, MINAR1, TBX20, GATA6, SOS1, CHD7, SGPL1, CHRD, PCSK5, BMPER, PKM, ITGAX, ANPEP, PNPLA6, PIK3CG, RAMP1, LEPR, HOXA1, FLT1, ROCK1, HEY2, E2F7, TCF4, TNFRSF1A, EPN2, IL12A, PRKCB, RBPJ, EPHB4, EPHA1, BMPR1A, STARD13, TNFSF12, EFEMP2, GLA, PRKD1, NODAL, ISM1, DLX3, ERAP1, NRAS, TJP1, MYLK, DDIT3, VPS4B, CYP1B1, VAV2, TNN, ID1, CCL24, DAB2IP, BAX, JAM3, IL1A, RRAS, E2F2, GJA1, FOXO1, HEG1, RNF213, PACSIN2, ACVR1, OVOL2, CXCR4, MMP21, SYDE1, COL1A1, JMJD8, FLVCR1, PROKR1, BECN1, CX3CR1, ADAM12, CXCR2, CRKL, MMP14, E2F8, GAB1, SHB, PDGFRB, CRHR2, GPX1, ADM2, EPO, GATAD2A, GJC1, MCAM, STAT3, DYSF, CDH2, RIN2, HOXB13, AIMP1, LOXL2, CNTRL, FGF1, RNH1, HSPG2, BAK1, POFUT1, MMP9, FLVCR2, CDH13, PROP1, SMAD5, TNNI3, RHOJ, TMED2, NPR3, PECAM1, AGO2, MMP19, IGF2, IL10, RAPGEF1, RTN4, ADGRG6, FOXC1, APOH, PGF, CALCRL, FGF6, JUN, CEMIP2, MEIS3, EGR1, PTPN6, WNT2, EDN2, IL6R, PDPK1, LRP2, S100A1, TCF21, THSD7A, PTK7, PDCD6, HMGB1, SRPX2, BMP4, ISL1, EYA1, RAPGEF3, ROBO2, GREM1, PCDHA9, NPPB, ETS1, GAA, NTRK2, UBP1, EFNA3, SERPINE1, TGFB1, PLCG1, SMARCA4, RAMP2, MECP2, ACTA2, NAXE, ENG, DYNC2H1, TREX1, CREB3L1, ITGA7, STAB1, MINAR2, HPSE, WDR83, CLDN5, ZFP36L1, APOLD1, PROK1, COMP, GATA2, HRG, MAPK14, HSPB6, OSR1, RHOB, CXCL17, SNX17, NPRL3, TGM2, STIM1, ENPP1, PPP3R1, NOTCH2, PLCD1, EFNA1, NOTCH1, MAPK1, ARHGAP24, CCN3, EGLN1, HEY1, IL18, FOXN1, GHRL, VASH2, FOXH1, VEZF1, PPP1R15A, SEMA5A, CLEC14A, PXN, STAT1, MYH9, CTNND1, ANG, APOE, NRARP, MDM2, PTPRB, EHD4, COL5A1, HHEX, EGFL7, ITGB3, TAFA5, CD40, TCF7L2, NGFR, MEIS1, B4GALT1, PRDM1, CFC1, CHI3L1, MAPK7, TCN1, SFRP2, CCM2, ANGPTL6, GRN, HAND1, NRXN3, MAP2K5, PLAU, CLIC4, LYL1, HES1, PTPRM, PIK3C2A, NR4A1, MYO18B, APOB, KCNJ8, SAT1, NRP2, CRIPTO, DSG2, ADGRB3, GHSR, HK2, PDGFRA, ATP7A, CXCL10, KLF4, UTS2R, WNT7B, PRKD2, HDAC5, HGF, MEGF8, ZFPM2, ITGB8, FOXO4, BMPR2, FOXM1, PRICKLE1, TNFSF4, SMAD7, HOXA7, CHM, TBX4, ABCC8, COMT, CMA1, ACVRL1, NKX2-5, SMAD1, AQP1, ANGPTL4, MYH10, ANXA1, CYBB, NRCAM, YWHAZ, CD93, PTK2B, TNFAIP2, CCN2, BSG, RECK, PAXIP1, MTDH, ASB4, GLUL, SPHK1, TGFBI, TMEM215, SPARC, BRCA1, PAX6, CD47, KLF5, OPTC, ZC3H12A, RBM15, MED1, FKBPL, AGTR1, HIF3A, CCL11, GJA5, SMOC2, PGK1, ALDH1A2, SLC31A1, SYK, ADGRF4, SPRED1, S1PR1, SP1, EMCN, ANGPTL3, LLGL2, HYAL1, HHIP, EMP2, COL4A3, LRP1, RASA1, ARID1A, MFGE8, PRKX, GDF2, CCR2, RGCC, ACKR3, VEGFC, PML, EPHB3, JAK1, RSPO3, ELK3, ECSCR, STRA6, CD34, ALOX5, KDR, PLPP3, EGFL8, ANGPT1, WNT11, SPI1, PIK3CA, CPLANE1, TEK, DDAH1, SGCD, ROBO4, SMAD6, FN1, VASH1, EPGN, COL1A2, ADM, NFE2L2, RASIP1, PIK3R6, CCR3, PRRX2, NDST1, ADTRP, SOX17, ITGA2B, SHH, GTF2I, IL1B, PF4, FLT4, ACVR2B, SEMA3E, NUS1, OR10J5, WNT4, MMRN1, EDN1, MEF2C, SIRT1, JUNB, PDE2A, TGFBR2, PIK3R2, ESM1, ATP5F1B, SERPINF1, TBX2, MYDGF, PROK2, IHH, ADGRB2, ANXA2, NSDHL, CITED1, NOG, SASH1, NTRK1, AMOTL2, EPAS1, HIPK2, TIE1, ARID2, CAV1, VEGFA, CELA1, PLCD3, FMNL3, ITGA5, NFATC4, TIPARP, HECTD1, DLL1, RTL1, HOXA13, MIA3, JAG1, THBS4, PRCP, MRTFB, CYSLTR2, NOS3, KCTD10, GJA4, EMILIN2, COL3A1, FUT1, TBXT, CARD10, ETV2, LARGE1, EREG, XBP1, LGALS3, CD36, MICALL1, WNK1, IL12B, NFE2, OTULIN, LTBP1, CDX2, FGF10, ADGRB1, SCG2, PTK2, COL18A1, FBXW8, ROBO1, CCDC134, YAP1, SLC1A1, LEP, NDNF, SIRT6, ADGRG1, FZD4, SMO, ARHGAP22, ADD1, APELA, KLF2, AMOT, PPP1R16B, SIX1, NOX1, FZD5, NR2F2, HGS, SRPK2, PLK2, GPC3, CCL5, RELA, NPPC, COL4A1, FKBP10, FGF9, FOXC2, C3AR1, ADRA2B, SETD2, SULF1, SOX4, PDGFD, CASP8, CUL7, AKT1, FZD8, VAV3, EGF, GLI3, THBS2, GNA13, SEMA4A, NOTCH3, VSTM4, PDCD10, EPN1, SP100, BRPF1, PLXND1, ESX1, HMGA2, SEMA6A, C3, QKI, GPR15, MIB1, TGFB2, ANGPT4, PTEN, JUP, PTGER4, ANTXR1, NF1, FGF8, C5AR1, YJEFN3, ATF2, TBXA2R, SLC39A12, ADGRF5, CD160, FGFR2, IFNG, NUCLEOLIN, NOTCH4, CLIC3, PPARG, ADAM8, ITGB1, ADGRA2, GPR4, ITGB2, FOXS1, CCN6, MMP2, WARS1, DNM2, NKX3-1, SEC24B, MEOX2, ROCK2, NAGLU, SRF, TNF, HBEGF, TSPAN18, ITGB1BP1, KIF7, BCAM, FASLG, HDAC7, FOXJ2, CDC42, SH2B3, ANXA3, CCN1, AKT3, CIB1, EFNB2, FBXW7, HDAC9, WT1, BMP7, PTGS2, RAPGEF2, EPHA2, GLMN, NR2E1, BTG1, ADAMTS9, AGT, AGO1, NEDD4, ENPEP, F3, HAND2, DLL4, FAP, NPR2, LIPA, SYNJ2BP, TMEM201, CCL2, SHC1, HS6ST1, EPOR, MYO1E, KAT6A, CAMP, LUZP1, VHL, SOCS3, SPINT1, SPHK2, TNFRSF12A, LEF1, PIK3CD, CNMD, MESP1, MDK, WARS2, STK4, TAL1, NINJ1, DCTN5, LIF, KRIT1, HOXB3, WASF2, FOSL1, ACTG1, WNT7A, PBRM1, GBX2, MYOCD, ADAM15, COL8A1, CX3CL1, FAM3D, AHR, CEACAM1, UNC5B, RORA, JCAD, GATA4, ANKRD17, SCN11A, TAB1, HPGD, AP2B1, PTN, DAG1, TERT, CSPG4, PROX1, GGNBP2, SUFU, ADIPOR2, WNT5A, TGFBR3, MAP3K7, HSPA12B, CCBE1, SPRY2, TLR3, RUNX1, ITGAV, SOX18, NRXN1, SERPINF2, IL17F, LRG1, APLN, C1GALT1, PKD2, LEMD3, PTGIS, SLC2A10, PTPRJ, HOXA5, ZMIZ1, TFAP2B, RXRA, NFATC3, AGGF1, FGF18, FYN, AMOTL1, PANK2, EDNRA, NDP, EGR2, DHCR7, HMOX1, RAP1A, PKD1, PSEN1, PIK3CB, VANGL2, SARS1, COL4A2, GPLD1, TBX1, TGFBR1, EPHB2, SLC12A2, COL8A2, THY1, PDGFA, ZBTB14, ADRB2, BCAS3, PRRX1, PDE3B, VEGFD, ABL1, DICER1, CYSLTR1, PAK4, HAS2, FGF2, TSPAN12, TMEM100, IGFBP7, FGFBP1, VEGFB, LDLR, ADAMTS1, PXDN, NAA15, LRP5, ADAMTS6, MAP2K1, DCN, TNMD, NCOA6

Column: 41598_2025_18678_MOESM6_ESM.xlsx-Main-_4A-Unnamed_10
Genes (30): CXCL12, ATP2B4, SLIT2, PRKCA, LAMA4, CFH, ACE, FGFR1, GUSB, PDCL3, SERPINB7, HIF1A, FUZ, HHIPL1, LOX, HSPB1, APLNR, EPHB1, TBX3, PIK3R3, FBLN5, TEAD2, ANGPT2, NRP1, SEMA3C, THBS1, GADD45A, GPER1, EGR3, TGFA

Column: 41598_2025_18678_MOESM6_ESM.xlsx-Main-_4A-Unnamed_11
Genes (433): SLC47A1, LAMC1, NUP93, NOTCH2NLR, TOMM40L, FAM241B, TIGD1, SLC37A2, HIVEP2, ZNF568, LAMB2, CBX3, MRAP2, PYGB, GEMIN7, RGL4, TRIM35, COL5A2, CCDC167, EDDM13, EFCAB11, COX7B, HAUS1, NOL6, ASPH, ZNF154, IKBIP, FJX1, IZUMO4, PRPS2, CISH, SLC2A3, GRWD1, COMMD9, SYNE1, MYL6, WDR35, CTSH, RIOX1, PPIF, POLR2D, MELTF, GGCT, BCL2, EMG1, TOMM6, SAAL1, CCDC32, CKLF, MAGOHB, TTLL5, NUMA1, MIX23, SHMT1, ENPP2, UBR2, NOTCH2NLB, SSBP1, HOXA2, LAMB1, NBR1, ABHD3, RAB8A, ZNF738, POR, DDA1, SEMA3B, SNRPA, DNAH10, WFDC3, RPA3, SRSF1, ELL3, BRI3BP, SVIL, SLC25A27, TMEM47, ZBTB41, MYSM1, PYGL, COL16A1, ZFP37, CORO2A, ZC3H13, NFASC, ZNF69, PHACTR3, SETX, SLX1A, ZNF578, TMEM67, G0S2, YIPF5, NBPF20, MYCBP, ZNF93, PRDX1, TPM3, PDE4DIP, APLF, MRPS7, CSF1, CS, MGAT5B, RTL9, SERTAD4, CHAC2, COL4A6, ACRBP, HSPE1, ZNF85, THBS3, SLC1A5, CNTNAP1, MRPL52, PCED1B, GSAP, ENO3, BCLAF3, FOXL1, LSM5, SEC61G, GMPPB, MYOF, TAOK3, FMNL1, VPS13C, TPRKB, TIPIN, SLC24A1, HERC3, CCM2L, PPIL1, EFR3B, IFT172, RAD51C, ZNF467, HAT1, IRAK3, TUBA1A, CAMKK1, SNRPC, H2AC8, LYPD6, APPL2, LARS1, ADAM23, TUBA1B, ZNF516, NCAM1, CENPL, CMTM4, DUSP5, FBXO48, RAP1GAP2, ADCY7, TOMM22, DYNC1H1, UQCC5, RICTOR, TEX30, SPACA6, ZNF718, ACOT11, COX20, MYO15B, SNRNP70, RAD50, FYCO1, RBIS, LOC102724560, FHOD1, CYFIP2, DERL3, NBPF11, TAGLN2, ANKRD24, HYCC1, LRP8, MICB, NBPF12, COQ8A, SPATA33, FAAP24, PARP2, TCF15, B4GALNT1, RNF152, EPSTI1, INSR, ARSD, NT5E, NBPF14, EDA, ZNF517, BHLHE41, SLC25A44, PER1, RGMB, IQGAP1, ZNF726, SRRD, ATOSB, RAI2, NAP1L4, ZNF577, NBPF10, PSMB2, SIX4, ACAD11, TUBB, PDZK1, AEBP1, ZSCAN23, PGP, GOT2, HTR7, RAB11FIP2, TMEM255B, NUTF2, APBB3, NDUFB3, MREG, CBS, GYS2, RFWD3, ADAMTSL1, MMP25, SCLY, FZD7, SH3YL1, CPEB2, CTAGE4, PPT1, NUDT14, TXNDC17, PRPS1, PTGR2, ASB1, SLIRP, HRCT1, RAPGEF5, GPR39, CTXN1, EMILIN3, FAM110A, CHST2, NAP1L5, CIART, PCOLCE2, ZNF100, CDK19, CLDN15, PARP9, SKA2, TUBG1, TIMM8B, PATJ, SYT15B, COL23A1, XYLT1, SLC3A2, PLVAP, MPP2, AGPS, DNAAF4, IGFBP2, EGFLAM, AMT, TMEM177, PPP1R9A, PMM2, H4C8, TUBB2A, ZNF273, ZNF287, NDUFAB1, EMP1, EHBP1, SYT15, SMIM14, ZSCAN30, MRM1, CHD2, ITGB4, ZNF439, BYSL, ZNF717, KREMEN2, XAF1, UFD1, UCHL3, PRKAA2, ERFE, TTYH3, VSIR, ATRX, ANO2, LRRC75B, FKBP9, LAMA3, TUT7, LY75, H2AC20, TANC2, SLC5A3, ZNF92, PAQR4, ACD, IKBKE, ARHGAP19, LRRC20, FMO5, BATF3, TUBB6, NIPAL3, RSPH3, ZNF397, GSTCD, ZNF165, PAM, GPR155, PIP5KL1, PTPN22, MPP4, CSF1R, BORCS8, ITPR3, NHERF2, SPTBN1, EGFR, GIPC3, CELF2, CSE1L, PTGER3, SYT17, GDAP1, CFAP119, RABL2A, CCND2, SBF2, ADAMTS12, MST1, CCDC34, GRIN3B, GPRIN1, HASPIN, FKBP1A, NFAT5, RRP12, KCNAB3, CCDC146, PSMB3, DNHD1, FBLL1, UROD, BKGD, EYA3, COL9A2, ZBTB20, SLC25A53, ARC, SNRPA1, ALKBH8, IFT25, ZNF239, SIM2, PET100, DDX60, MT1E, COQ2, NOXO1, DST, MAMSTR, MACROD1, CD68, IGFBP6, IFI30, ANXA2R, C1QTNF2, CABYR, PCNX2, ESYT2, GFPT2, TUBB4B, UQCR10, SLC25A21, SNRPE, PLEKHG4, HCFC1, TUBA1C, CBLN2, ZNF251, LGSN, P2RY11, NID1, ENTPD1, IFT140, MRPL35, EPG5, MYCBP2, HMGN1, SNRNP25, REL, SRGAP1, APEX2, GAL, TUBB2B, ZNF404, DCLRE1B, RGS3, RSPH9, MAP2K6, ZNF454, FZD3, CFHR1, SNRPD3, CHEK1, APOO, BLTP1, EPRS1, EML5, SLC39A8, DOCK8, H6PD, GSTP1, GNAZ, SLC25A10, ZNF449, TAGLN, ANKRD28, SPICE1, POLD1

Column: 41598_2025_18678_MOESM6_ESM.xlsx-Main-_4A-Unnamed_18
Genes (729): GPR4, TNMD, LUZP1, UNC5B, SLC1A1, ABL1, FYN, SERPINF2, ADGRF4, FUZ, CRHR2, TAFA5, TAL1, F3, DLL1, NAXE, GATA2, IL10, CXCR3, ELK3, OR10J5, SP100, BMP7, PPP1R15A, HIPK2, COMT, PIK3CB, KIF7, MAPK1, APELA, ACVR2B, EFEMP2, MAPK14, ANGPT4, CCL2, ALOX5, ABCC9, HMGB1, ADAM15, TBX4, WNT4, PRRX2, ITGB1BP1, LTBP1, CDC42, BRCA1, COL3A1, APOH, PCDHA9, DLL4, PXN, EPHA1, LEF1, BECN1, SPRY2, C3AR1, CYP1B1, FOXF1, SARS1, PKD1, WARS1, PRKX, WARS2, PRDM1, JAM3, LRP2, TGFBI, SYDE1, B4GALT1, FOXO1, GLMN, HSPB6, WDR83, YWHAZ, HSPB1, MDK, EPHB2, ADRB2, PLXND1, FOXO4, TBX2, CLEC14A, MEGF8, ADAMTS1, LAMA4, ADTRP, SPINT1, COL8A2, RASIP1, PML, RELA, ANGPT2, JMJD8, CHRD, RAPGEF1, RXRA, GLA, ANXA1, STARD13, AKT3, CITED2, FAM3D, TSPAN12, LRP1, NUS1, MAP2K1, MYOCD, NINJ1, EGR3, MIA3, EMP2, COL1A2, NR2E1, PDGFRA, CHM, POFUT1, CDH2, TGM2, AGGF1, E2F8, PTGER4, FZD4, EREG, SETD2, TNFSF12, ROBO1, TIPARP, BCAS3, RNH1, RAPGEF3, FLT1, TBXA2R, ANKRD17, ROCK2, SERPINB7, AP2B1, CCL24, SNX17, CREB3L1, EPHB3, CCM2, PLCG1, FN1, PGF, MICALL1, BSG, PIK3C2A, RBPJ, THY1, ADM2, NRP1, NOG, FKBP10, TGFB2, NPRL3, ATP2B4, TMEM100, VEZF1, SMAD5, FMNL3, HEG1, PTEN, FLVCR1, WNK1, HAND2, FOXJ2, ITGAX, TBXT, CLIC3, PF4, UBP1, PTK2B, DDIT3, LDLR, SRF, EGFL8, CITED1, HOXA13, ERAP1, KRIT1, PDCD10, EFNA3, AQP1, PTPRB, SASH1, SMOC2, GJA1, STRA6, FBLN5, MCAM, CPLANE1, HYAL1, NR4A1, BMPER, THBS1, NPR2, CDH5, RAMP2, PPARG, FOXM1, FGF2, TNFSF4, PLCD3, RSPO3, CHI3L1, WNT7A, LYL1, FGFR1, MAP3K3, PTPN6, NRCAM, MAP3K7, EPHB4, THBS4, PDGFA, GLUL, YAP1, MEF2C, RTN4, PDE2A, NTRK2, SOCS3, ADAMTS9, STAB1, MDM2, FZD8, EPGN, TGFBR2, AGT, RHOA, RASA1, ANPEP, ECSCR, SMAD1, CRIPTO, DYSF, SUFU, GPER1, PDE3B, ANXA2, GREM1, PIK3CD, GPX1, CMA1, TCF21, ANG, ITGB3, PROK2, CUL7, CCN6, HPGD, HBEGF, ADGRF5, HSPA12B, ITGA2B, UTS2R, NR2F2, MYH10, SEMA6A, S1PR1, CYSLTR2, SIRT6, NFE2, NRP2, TBX20, HHEX, OTULIN, MINAR2, SULF1, NPR3, NOTCH2, BMPR1A, DDAH1, APLNR, SOX4, LEP, ACKR3, KLF5, FOXS1, TCN1, HIF1A, EGR1, BTG1, SRPK2, PROP1, GHSR, NGFR, CD36, FLNA, PDCL3, CFH, CIB1, SLIT2, VSTM4, SGPL1, EGF, FOXN1, ANGPTL3, VEGFA, FASLG, CXCL12, TCF4, FGF10, NCOA6, MYH9, NEDD4, ETV2, FGFR2, TGFA, LRG1, SPHK1, MYO18B, SLC39A12, EPHB1, UTS2, PDGFB, CD47, TNFRSF1A, PDPK1, PLG, WT1, PXDN, C5AR1, PRICKLE1, VEGFD, AMOT, NOS3, C3, IFNG, TERT, LGALS3, HHIPL1, MMP2, PDGFRB, JUNB, HEY2, LIF, TFAP2B, DAG1, EPN1, ITGA5, CXCL17, FOSL1, PSEN1, SOX17, ABCC8, SOX18, GJA4, PKD2, MMP9, SCG2, AMOTL1, ZMIZ1, IL12A, PTGS2, NRXN1, ARHGAP24, ACVR1, COL8A1, ESX1, PIK3CG, PACSIN2, NDNF, HPSE, EDN2, GADD45A, HRG, FKBPL, PLK2, AIMP1, PPP3R1, ASB4, FBXW7, E2F7, PRCP, MED1, NF1, CCN1, PITX2, GJC1, TNFRSF12A, EDNRA, CAMP, SMO, IGFBP7, CSPG4, PKM, GUSB, APOB, PLCD1, TNFAIP2, ACTG1, ADGRB1, PROK1, PIK3R2, SIX1, SYNJ2BP, SPRED1, DLX3, STK4, VANGL2, RRAS, ACTA2, CASP8, HOXA7, AGTR1, HGF, ATP5F1B, LEMD3, CCN3, ENPEP, AGO2, PROX1, VPS4B, BMP4, BMPR2, QKI, SMARCA4, PBRM1, SFRP2, NAA15, CLIC4, NFE2L2, KDR, SEMA4A, NRAS, PLPP3, ROBO2, MYO1E, LRP5, HOXA1, NOX1, MMP14, NSDHL, ITGB8, WNT2, SYK, APOE, EPHA2, ADGRA2, COMP, NTRK1, TNF, MAP2K5, BAX, LEPR, ITGB1, LIPA, CCR2, ISL1, TGFB1, SERPINE1, S100A1, IL18, PLAU, EFNB2, PRKD2, SLC12A2, MEOX2, JCAD, EGFL7, PARVA, NKX3-1, COL1A1, RIN2, RBM15, IL1B, MEIS3, CHD7, NOTCH4, IL12B, CALCRL, IL1A, E2F2, MYLK, PNPLA6, XBP1, GPLD1, DCTN5, IHH, ADM, ATF2, COL4A3, CXCR4, ARID2, GJA5, JAK1, FZD5, EIF2AK3, MRTFB, CX3CR1, WNT11, EMCN, ESM1, HAND1, PROKR1, EHD4, NRARP, SMAD6, CD34, CTNND1, PTK2, CEACAM1, MECP2, CLDN5, KCTD10, SHH, FOXC1, TGFBR3, EMC10, SPARC, IL17F, PAX6, TSPAN18, TLR3, FGF9, CELA1, STIM1, EDN1, WNT7B, VAV3, MMRN1, FOXC2, HMGA2, ARHGAP22, COL18A1, EPOR, VAV2, JAG1, TMEM215, ADGRB2, CTNNB1, GATAD2A, MEIS1, HOXB3, MYDGF, VASH1, DSG2, SP1, CD160, EGLN1, GAB1, CXCL10, CYSLTR1, TGFBR1, TBX3, FGF1, ACE, TJP1, WASF2, MINAR1, THBS2, PPP1R16B, PKNOX1, TBX1, GNA13, HEY1, YJEFN3, LOXL2, PANK2, LLGL2, MMP19, EYA1, PCSK5, KCNJ8, ADRA2B, TNNI3, NOTCH3, CNMD, CYBB, ADIPOR2, ADD1, ITGA7, NPPC, VEGFC, APLN, SOS1, RAP1A, IGF2, ID1, ROCK1, OVOL2, EPN2, WNT5A, HDAC7, STAT3, KLF2, PDCD6, MAPK7, ENG, IL6R, KAT6A, FBXW8, PRKCA, ETS1, CCN2, CDH13, CFC1, VASH2, TEK, NAGLU, PDGFD, SHC1, MTDH, PIK3R6, ROBO4, NPPB, TMED2, CCL11, DAB2IP, HGS, RHOB, FGFBP1, EPO, FLVCR2, GPR15, C1GALT1, CDX2, ZC3H12A, SERPINF1, NRXN3, HDAC9, DYNC2H1, FOXH1, HECTD1, NFATC3, CCL5, HDAC5, GHRL, AKT1, HK2, ABCG2, SGCD, HS6ST1, ANGPT1, HOXB13, PIK3CA, SEC24B, CCBE1, FGF18, KLF4, ZBTB14, GATA6, ADAM8, NDST1, BRPF1, DNM2, TAB1, AGO1, ADGRB3, TEAD2, ATP7A, NUCLEOLIN, FGF8, AMOTL2, CXCR2, GDF2, SPI1, GTF2I, RTL1, CAV1, CD93, NODAL, GBX2, ANXA3, GAA, CCR3, MESP1, RHOJ, HHIP, MMP21, SEMA3E, CRKL, ADGRG6, MFGE8, DCN, HOXA3, ZFPM2, GATA4, LOX, TNN, THSD7A, SH2B3, GGNBP2, JUN, ZFP36L1, ACVRL1, PGK1, PRRX1, ADAM12, RUNX1, GRN, APOLD1, PRKCB, PTPRM, OPTC, SPHK2, FAP, SCN11A, ITGAV, TREX1, EMILIN2, SIRT1, GLI3, AHR, RECK, ECM1, SEMA3C, MIB1, RNF213, NKX2-5, TCF7L2, RORA, PIK3R3, CDX4, PTK7, PTGIS, ADGRG1, FGF6, RGCC, PRKD1, ANGPTL6, EGR2, PECAM1, HES1, HIF3A, CX3CL1, ANGPTL4, CD40
